Paper: PMC8324795
Source: Rummagene, which extracts columns of genes from supplementary tables. Genes are given as human symbols even where the study used another organism, and not in the table's order.

Column: 41467_2021_Article_24810.nxml--Protein
Caption: measurement, database search and quality filtering, we were able to identify a total of 7**1**  Neuroplasticity-related proteins regulated by stress-induced secretory autophagyAPPJUNVIMCDC42MMP9CCL2EEF2HMGB1IGF1KDRLRP1PAK1PAK3STMN2TFTGFB1CATHMOX1JUNB
Genes (19): PAK1 EEF2 CAT HMGB1 TGFB1 APP CDC42 JUNB JUN MMP9 CCL2 STMN2 LRP1 TF VIM KDR HMOX1 PAK3 IGF1

Column: 41467_2021_24810_MOESM11_ESM.xlsx-Figure_1-Unnamed_1
Genes (6): SEC22B SNAP23 SNAP29 STX4 STX3 CTSD
